Source: Rummagene, which extracts columns of genes from supplementary tables. Genes are given as human symbols even where the study used another organism, and not in the table's order.

Genes (10): ALDH1L1, EOMES, FABP7, LEF1, NFIX, PAX6, PROX1, SLC1A3, SOX2, SOX9
Column: elife-63904.nxml--Antigen
Caption: 5 min, washed twice in PBS for 5 min. For some antibodies (listed in **Table 1**)  List of primary antibodies used.Antigen retrieval protocol (30 min in 65°C water bath or 15 min in 95°C decloaking chamber) was performed for the indicated samples (e: embryos; p: pups)ALDH1L1BLBPCaspaseGFAP-Cy3GLASTLEF1NF1ANF1BPAX6PROX1REELINSOX2SOX9TBR2YFP

Paper: PMC7806271
